Paper: PMC10321753
Source: Rummagene, which extracts columns of genes from supplementary tables. Genes are given as human symbols even where the study used another organism, and not in the table's order.

Column: sciadv.adf6621_sm.pdf-6-ESRRA
Caption: Figs. S1 to S6  Click here for additional data file
Genes (5): ESRRB, HNF4G, PGR, RARB, RARG
